Paper: PMC3096925
Source: Rummagene, which extracts columns of genes from supplementary tables. Genes are given as human symbols even where the study used another organism, and not in the table's order.

Column: 1479-5876-9-50.nxml--Specific_markers
Genes (15): SFTPC, ALDH1A1, DPP4, PROM1, POU5F1, CD24, THY1, NGFR, CD47, CD44, ABCG5, IL3RA, KDM5B, FUT4, CD34
